Gene lists read by software from the paper's tables and supplementary files (Rummagene). Names were converted to human gene symbols, whatever the organism studied; row order is not kept.

Genes (317): P4HA1, ADA, CKMT1B, GLDC, CYP2C8, PDE7A, NME3, UPP2, CHKB, ASMT, PCCA, AOX1, CBR1, FMO5, GATM, PLA2G1B, DGKZ, PDE1B, SULT1A3, ADH1C, PCYT2, NOS2, CYP2A6, LPL, PNPLA3, UGT2B17, PAFAH2, HMGCS2, HPD, OXCT1, UGT1A5, GSTO2, TBXAS1, JMJD7-PLA2G4B, DHDH, PC, PYCR1, ENTPD1, ACSM3, UGT1A4, AKR1C1, ACADSB, ACSL4, CHDH, PLA2G5, PTGS2, SARDH, FTCD, PIPOX, CA2, PNMT, AANAT, DGKB, AGMAT, GPX3, QPRT, UPP1, PDE6G, UGT2B11, CPT1B, HAO1, ALDH1A3, ABAT, GPT2, GPD1L, TKFC, PNP, SHMT2, LDHC, PFKP, ACP4, OGDHL, SPHK1, DNMT3L, NME1-NME2, ALDH5A1, ADK, ALOX12, CYP3A5, ACOT12, SORD, GCAT, UGT8, GOT1, DHRS9, GUCY1B1, TH, ALDOC, GMPR, CBR3, CYP1B1, POLR3B, NT5C1A, DGKH, GLYCTK, CHIA, PFKFB4, LIPG, ADCY10, SUCLG1, DGKI, CYP2A7, GAD2, PLA2G2D, HDC, RRM2, DGKD, CHST11, UXS1, ALDH4A1, ENTPD3, HK2, NEU4, PLA2G10, ACAA1, BHMT, CYP2D6, DDC, CHIT1, CA4, BDH1, PCK2, PFKFB2, ENPP2, GPX2, HAL, ACSM4, HMOX1, ALDH1A2, SPHK2, CAT, NNMT, GUCY2D, PAH, ACY1, CHST13, ENPP6, ALOX12B, FBP1, MTHFD2, CYP2J2, ALDH6A1, ENTPD8, PCCB, ETNK2, PIK3CG, AK3, PLCB2, CBS, TYRP1, L2HGDH, PLA2G3, DEGS2, LCT, CA8, PLCB4, PDE6A, GSTM5, ACAT1, NNT, ADCY7, IL4I1, PIP5K1B, ASS1, CA1, RDH8, GCDH, UGT2A1, ADH6, LRAT, SGPP1, TYMS, FMO4, CSAD, BAAT, DPYS, PIK3C2G, HIBCH, IDO1, ARG2, PCK1, SUOX, GSTM3, SUCLA2, ACHE, PHGDH, EPHX2, AKR1C2, PDE6C, HK3, BCO1, PLA2G2C, CYP3A43, NMNAT2, NAT2, DAO, RDH16, MIF, ENTPD2, PYGL, PDHA1, GPAT2, CNDP1, POLR2J3, LCAT, ADCY8, PLA2G4B, OAT, CKMT1A, AGXT, CYP4F3, RDH12, PDE6B, MIOX, UGT1A7, ARG1, GAL3ST1, FBP2, ENPP3, CYP2F1, PLCZ1, CDS1, HAO2, PTGDS, PFKFB3, CP, GK, PFKFB1, ALAD, CDO1, AGXT2, P4HA3, DEGS1, ALOX15B, CYP26A1, GGT6, CD38, CYP4A22, CYP26B1, CTH, SUCLG2, ALOX5, GOT2, UGT1A8, TYMP, G6PC2, FECH, MBOAT2, LDHB, ACO1, GPD1, PDHB, P4HA2, ECHS1, CYP1A1, ACADM, CYP4A11, AFMID, UGT1A1, TPO, ALAS1, ENPP1, CA9, POLE2, PLA2G4A, UGT1A10, CYP4F2, ACSL6, AMY2B, LTC4S, ADCY2, ITPKA, PDE1A, TDO2, CKM, AK7, SULT2B1, INPP5J, ALDH1B1, RDH5, IDH2, UGT2B7, POLR2F, CA6, CYP2B6, ALDOB, RPE65, LDHA, G6PC1, ACSM5, PDE8B, TREH, ALDH3B2, AMT, HADH, SDS, DGKA, PIP4K2C, ECI2, PLA2G7, PLA2G6, CEL, GPAT3, RDH10, ALDOA, UROC1, GMDS, UGT1A3, PRODH2, NOS1, LDHD, ADH1B, LPCAT1, NADSYN1, SAT2, PSAT1, CYP3A4
Column: 41598_2023_38380_MOESM1_ESM.docx-0-DEMRG
Caption: shown in Fig. 2a,b. The detailed information of 318 DEMRGs were listed in Table **S1**  Supplementary Information

Genes (54): P4HA3, MTHFD2, ACSM4, ABAT, PTGDS, ECI2, ALDH1B1, ACO1, PLA2G2C, SUCLA2, AKR1C1, ACADM, ALDH5A1, PYCR1, CBS, AK3, PIP5K1B, POLE2, GPAT2, ACAT1, SUCLG2, ITPKA, CAT, GPD1L, RDH8, CA2, GK, POLR2F, RRM2, GPAT3, CBR3, EPHX2, UGT8, PNP, L2HGDH, SULT2B1, PCCA, ALDH6A1, CDS1, OGDHL, PAFAH2, CYP1B1, SPHK1, NNMT, ACADSB, NNT, LDHD, FECH, HIBCH, ADA, ADCY10, GAD2, GOT1, HADH
Column: 41598_2023_38380_MOESM1_ESM.docx-1-id
Caption: shown in Fig. 2a,b. The detailed information of 318 DEMRGs were listed in Table **S1**  Supplementary Information

Genes (60): IKZF1, PRDM1, SREBF2, GATA2, LMNB1, EZH2, HIF1A, NCAPG, TFAP2A, CEBPA, CENPA, LHX2, CIITA, ETS1, MEF2B, KLF5, TP73, BCL11A, PML, POU5F1, BATF, FLI1, IRF1, ATF3, TFAP2C, E2F1, RUNX1, RFX2, SPIB, MEF2C, MYBL2, PBX1, BACH2, ELF5, GATA3, GRHL2, LEF1, SPDEF, MYC, IRF4, HEY1, EGR2, RARA, NR5A2, EOMES, STAT4, FOXM1, SAP30, RBP2, TAL1, CEBPB, E2F7, EMX1, FOXP3, EPO, EHF, HOXB7, VDR, TCF21, LYL1
Column: 41598_2023_38380_MOESM1_ESM.docx-2-ID
Caption: shown in Fig. 2a,b. The detailed information of 318 DEMRGs were listed in Table **S1**  Supplementary Information

Paper: PMC10352344
